Paper: PMC6768096
Gene lists read by software from the paper's tables and supplementary files (Rummagene). Names were converted to human gene symbols, whatever the organism studied; row order is not kept.

Column: NIHMS1529756-supplement-Supplemental_Tables.xlsx-ST-4-Unnamed_16; NIHMS1529756-supplement-Supplemental_Tables.xlsx-ST-5-Unnamed_13; NIHMS1529756-supplement-Supplemental_Tables.xlsx-ST-8-Unnamed_10; NIHMS1529756-supplement-Supplemental_Tables.xlsx-ST-14-Unnamed_8; NIHMS1529756-supplement-Supplemental_Tables.xlsx-ST-16-Unnamed_8; and 1 more
Caption: for PAD cases and approximately 1 for PAD controls across all three ethnic groups (**Supplementary Table 2**)
Genes (11): LPL TCF7L2 PTPN11 LPA COL4A1 SMOC1 MMP3 CREB3L1 ABO F5 CHRNA3

Column: NIHMS1529756-supplement-Supplemental_Tables.xlsx-ST-10-Unnamed_1
Caption: for PAD cases and approximately 1 for PAD controls across all three ethnic groups (**Supplementary Table 2**)
Genes (12): SORT1 HDAC9 IL6 ABO F5 SMOC1 LDLR LPL CHRNA3 HLA-B PTPN11 LPA

Column: NIHMS1529756-supplement-Supplemental_Tables.xlsx-ST-12-Unnamed_7
Caption: for PAD cases and approximately 1 for PAD controls across all three ethnic groups (**Supplementary Table 2**)
Genes (8): SORT1 LPA COL4A1 IL6 F5 LDLR LPL ABO

Column: NIHMS1529756-supplement-Supplemental_Tables.xlsx-ST-17-Unnamed_9
Caption: for PAD cases and approximately 1 for PAD controls across all three ethnic groups (**Supplementary Table 2**)
Genes (9): COL4A1 TCF7L2 SMOC1 LPA CREB3L1 MMP3 ABO PTPN11 LPL

Column: NIHMS1529756-supplement-Supplemental_Tables.xlsx-ST-18-Unnamed_9; NIHMS1529756-supplement-Supplemental_Tables.xlsx-ST-19-Unnamed_9
Caption: for PAD cases and approximately 1 for PAD controls across all three ethnic groups (**Supplementary Table 2**)
Genes (7): MMP3 LPA CREB3L1 PTPN11 ABO LPL TCF7L2
